Paper: PMC10974085
Gene lists read by software from the paper's tables and supplementary files (Rummagene). Names were converted to human gene symbols, whatever the organism studied; row order is not kept.

Column: molecules-29-01366.nxml-Table_1-Gene
Genes (7): EMP1, EGR3, ATF3, ZFP36, GADD45B, GAPDH, SOCS3
